Source: Rummagene, which extracts columns of genes from supplementary tables. Genes are given as human symbols even where the study used another organism, and not in the table's order.

Genes (9): PLEKHM1 C7 C4A C2 C5 MAB21L3 C6 DIO2 C3
Column: v1.xml-Table_2-DSM-IVsymptom

Paper: PMC2709769
